Paper: PMC10327136
Gene lists read by software from the paper's tables and supplementary files (Rummagene). Names were converted to human gene symbols, whatever the organism studied; row order is not kept.

Column: 12967_2023_4316_MOESM1_ESM.docx-6-Gene
Caption: The current study was conducted in a large cohort from the UK Biobank (UKB) [**1**]  Additional file 1: Table S1. The UKB data-field ID for each phenotype used in this study. Table S2. Benign prostatic hyperplasia association results for all 27 reported genome-wide significant risk variants. Table S3. Details on SNP information of PRACTICAL PRS. Table S4. Details on SNP information of PHS. Table S5. Demographic and clinical characteristics of British white males in UK Biobank. Table S6. Associations between BPH/PV-related PRS and risk of prostate cancer-specific mortality in participants with no kinship found. Table S7. Detail on Pathogenic/Likely Pathogenic Germline Mutation
Genes (8): ATM, BRCA1, BRCA2, CHEK2, HOXB13, MLH1, MSH6, PALB2

Column: 12967_2023_Article_4316.pdf-4-Genes
Genes (10): ATM, BRCA1, BRCA2, CHEK2, HOXB13, MLH1, MSH2, MSH6, PALB2, PMS2
